Paper: PMC13693621
Source: Rummagene, which extracts columns of genes from supplementary tables. Genes are given as human symbols even where the study used another organism, and not in the table's order.

Column: v1.xml-Table_2-Gene_allele
Genes (14): ABCG2, CACNA1S, CFTR, CYP2B6, CYP2C19, CYP2C9, CYP2D6, CYP3A5, DPYD, G6PD, IFNL3, NUDT15, SLCO1B1, UGT1A1
